Paper: PMC12546245
Source: Rummagene, which extracts columns of genes from supplementary tables. Genes are given as human symbols even where the study used another organism, and not in the table's order.

Column: DataSheet1.xlsx-Sheet2-PPI
Genes (97): CCNE2 HTR2A TGFBR1 KCNH2 SYK MDM2 PGD BCL2 ESR1 PIK3CG RAF1 AKT1 STAT1 EGFR KCNA3 NR1H2 PTGER1 PDGFRB PRKCA MAPK8 IL2 TERT PPARG ABCB1 RXRA MMP2 MTOR MET FYN KLK1 TOP2A PIK3CA NR3C1 IL6 ADORA2A PTGS1 SLC5A1 PTGER3 MAPK3 KDR NCOR2 MMP9 NOX4 NR1I2 FABP4 TOP1 CYP2D6 ROCK2 LCK MMP7 KAT2B TLR9 PTGER2 ICAM1 MAPK14 TSPO EPHB2 PTGS2 HIF1A ABCC1 TNF PLAT ANPEP TBXA2R CYP2C19 COMT SRC THRA KCNQ3 ADAM10 RORA KCNQ2 AHR EIF2AK2 NR1I3 PPARA F2 EP300 DNMT1 PGR TYK2 THRB AGTR1 NR1H4 CTSL ABCG2 PLG VEGFA MMP1 PIK3CD MAPK1 SPHK2 PIK3R1 SLC5A2 HDAC1 PDGFRA NOS3
